Source: Rummagene, which extracts columns of genes from supplementary tables. Genes are given as human symbols even where the study used another organism, and not in the table's order.

Genes (5): G0S2, PLIN1, PLIN2, PNPLA2, DGAT2
Column: v1.xml-Table_1-Protein

Genes (7): AUP1, FAF2, WWP1, ITCH, UBXN4, UBE2G2, VCP
Column: v1.xml-Table_2-Protein

Paper: PMC5595636
